Paper: PMC3978735
Gene lists read by software from the paper's tables and supplementary files (Rummagene). Names were converted to human gene symbols, whatever the organism studied; row order is not kept.

Column: ar4432-S1.docx-0-Unnamed_1
Caption: Table **1**  Additional file 1GWASs results from Allanore et al. [[6]] and Radstake et al. [[5]], and combined meta-analysis. Description: this file contains Additional file 1: Table S1 showing the results for the 66 selected SNPs in Allanore et al. and Radstake et al. GWASs, followed by the results of the combined meta-analysis performed in the present study  Click here for file
Genes (31): SMAD3 LCN9 TMEM132E CADPS2 CRIPTO SFSWAP RBMS3 TSPAN16 CACNA2D1 ASAP1 NPY2R PHLPP1 CNDP2 IRAK2 NPAS3 ATP6V1C2 ZNF423 TSEN2 GALNT17 DYSF NOL10 ASCC3 C1QB SEMA3A XPA CDH18 OPCML SUSD3 RFC3 DGCR6 CAV1

Column: ar4432.nxml--Locus
Caption: Table **1**  Meta-analysis of 66 GWAS-genotyped SNPs in scleroderma (SSc) patients and healthy controls of Caucasian originPPARGCHRNA9 | RHOHDYSFPGDSDGCR6ORMDL3/GSDML-CSFR3PPARG/ TSEN2CACNA2D1CNDP2PHF21A/CREB3L1NPAS3RFC3DDEF1DDE/TMEM132E/CCDC16CDH18CAV1SEMA3ALOC389293XPAIRAK2NOL10CADPS2WBSCR17LCN9TDGF1NPY2RFBX032ASCC3PHLPPOPCMLSMAD3TMEM132ESUSD3SFRS8ATP6V1C2RBMS3CHODL/ PRSS7CHODL/PRSS7ZNF423C1QBTSPAN16
Genes (31): DYSF SEMA3A CACNA2D1 NPY2R IRAK2 CDH18 ASCC3 SFSWAP TMEM132E RBMS3 PHLPP1 CNDP2 CRIPTO PPARG RFC3 GALNT17 ZNF423 SUSD3 DGCR6 NPAS3 C1QB ASAP1 XPA SMAD3 NOL10 LCN9 CADPS2 CAV1 TSPAN16 ATP6V1C2 OPCML
